Paper: PMC12552850 (part 2 of 2)
Source: Rummagene, which extracts columns of genes from supplementary tables. Genes are given as human symbols even where the study used another organism, and not in the table's order.

Column: supplementary_tables.xlsx-S17-Table_S17_Significant_gene_associations_with_eBMD_identified_by_MAGMA
Genes (2169): SNX15 CYS1 DMPK ZCWPW1 ZNF408 FBP2 LPCAT2 PKN2 H2AC12 PLEKHG7 VEPH1 CYP20A1 TNKS OR5D13 LRPAP1 CORO7 PNPO SSR3 RBM5 TERB1 PITX1 FMN1 UQCC3 SRP54 AKAP9 GLDN KIF18B HSPA1A RSPO3 FOXP1 JAZF1 SOX6 UBTF ARHGAP1 RPN1 RASGRF2 DEFB119 PRXL2A TIMM22 SIX1 BNC2 OR5T2 ACHE ACTL10 ARID1B FZD7 TFAP4 MTCL3 NREP ADAMTSL3 FAR2 MARCO TMED6 ACOXL MEGF11 ZBTB4 BCDIN3D ZNF484 ZNF366 POLR1G IQGAP1 VPS4A TRIP6 CALCRL PLEKHG5 ZBTB40 ATP6V0A1 UBAP1 MACROD2 ARHGEF12 PLAG1 TIPE3 PHF5A ANK3 STK17B ALPL HSD17B6 NTHL1 PRDX5 CEP85L TMPRSS12 BTN3A1 TMEM91 RGS11 MRPL28 ARMS2 SLC4A2 SKAP1 SRCAP DENND6A NT5E C2 ELMO3 HIP1 SLC10A6 GMDS ULK4 ZBTB39 RGS9 SOX7 POLR2E MFAP3 SF3B4 SV2A TCIRG1 NMT1 ALG12 ANAPC10 ZNF76 PCSK1 NAALADL1 TRPC7 UBD SLC22A1 HEBP1 BMPER EVX1 TSPYL6 ASB16 AKAP12 NCKAP5 ITGA3 TNFSF12-TNFSF13 USP48 CFAP100 NFKB2 KLHDC8B PACS1 CAMKV SLC24A1 ME3 AQP1 XRCC3 CARMIL1 SVEP1 CCDC92 EPHA4 MMP14 ZNF10 PRPF40A EGFR LACTB PDZD2 BCL7A ZNF438 GOLIM4 CPNE5 GPRC5D SLC26A1 TMEM43 ARMH3 HEXIM1 ASTN2 PPP1R13B LRRC36 LPAR3 EIF3L DPYD KDM6B SOX10 WDR6 MTRFR LRRC37A ARHGEF19 MEIS1 PTS HNRNPR AMT CTPS1 METTL16 GFRAL CCNL2 COPS3 HOXC10 SPECC1 PSMA5 ENO1 H3C1 HDAC4 PICK1 SPTBN2 ANKRD36C ABCB8 NAA38 ZNF423 AXIN1 BIN3 BPNT1 ARHGAP35 DUSP3 RNMT GCDH IQCH THAP3 SULT1B1 MAN2B1 PTX3 CHD3 SSH2 TMEM266 PJA2 HEYL SMOC2 QRICH1 GADD45GIP1 TAF2 RFNG LCORL HBZ PLCD3 ATXN7L3 AQP11 LIF RAC3 ACYP1 IGDCC4 AKR1C3 DDN CD109 TRMT61A PROCR PRPH PTCHD3 AP3D1 GAB2 MKNK1 TMEM127 ZNF165 NIBAN2 ZNF789 STAT1 INTS14 HMGA2 THSD4 RPP21 MMP16 AMPH PAX2 STAT5A HIBADH HHAT CADPS2 SIDT2 SIX4 NUDT6 CTSF SIX5 NSF TTC28 TTC17 CCDC91 ARID5B DUSP6 SMOC1 CNOT4 TOP6BL MTX1 TEF SMAD5 DIP2B HROB TEX264 GATA4 DCPH1 TMEM273 E4F1 TBX15 FOSB MEOX1 POLA2 NOB1 WNT4 TREH REXO4 FICD TREX1 CEP120 ANP32D RTN4 NBEAL2 TXN2 MS4A14 WNT3 AXIN2 CABLES1 KCNIP2 LCLAT1 CAPZA1 RHEBL1 SLC37A2 ACO2 COX6C PBRM1 AHNAK HSPB7 SAMD12 TFPI LHFPL6 HRH1 H2AC16 CYB5B PIEZO1 CPLX1 PTGES3L-AARSD1 RBM48 KCNQ5 MECOM C1QL1 NXN ZBTB7A ZSCAN9 HFE CACNB3 CCDC71 VKORC1 DEF6 ASB8 BAD ARHGEF3 NEK3 HOXA3 SLCO1A2 NOC2L RELA TENT5A BCAS3 ETS1 NQO1 LY6G6F FAM171A2 C1orf105 TUBG2 CLMN COASY GSN CCER1 SAT2 TMX2 SLC25A17 PLPP1 WARS2 MYLK4 CRTC3 OGA HOXA11 SEM1 MYO1A RNF212 RMND1 VCAN SENP2 DIP2A PACSIN3 H4C13 HSPG2 TCN1 CARMIL2 CTNNB1 RAD23A CGB7 TERF2 EMID1 TAX1BP1 CKB DSPP SGIP1 BSN ID3 WDR83 PLCG1 CACNA1C MTMR3 PCGF3 FXYD4 FGD3 FGF11 SERPINF2 PABPC4 CLDN23 MNAT1 H1-5 PSMB3 GSS POLR2A ZNF324B CXCR5 PROS1 NAB1 CDC42EP2 LRCH1 SPTBN1 TSR1 NEGR1 AGMAT MKX TRMT11 PCNP CHTF8 CCND1 CRADD CRHR1 CEP295NL ZZEF1 CDC42BPA UQCRQ PRKD3 MMP24 GRK5 TNRC6B LEAP2 KIAA0408 PIGU WDR88 SP7 MCPH1 DCAF16 SMAD7 MMD NDUFV2 TIGD7 BMP4 MS4A6A CIMIP6 PIGV COLEC10 TPPP3 C22orf23 H1-7 TXNDC16 REM1 EEF2K CCNF SLC38A3 TMED10 DLG1 ERLIN1 SDC3 ZNF318 RAB35 TEX12 ISYNA1 TMEM106C EYA1 PCIF1 AFF4 SPATS2L OR2H1 OVCA2 KANSL2 NUDT19 ATP6V0D1 ZNF827 MUC1 TMEM258 AKIP1 ENPP2 TMEM245 LIN28B USP35 MSRA GPX4 C1QTNF12 OR5B2 SGCA PLXNB2 AFF3 SASH1 KLF2 CBFB DUSP4 ATG13 COL11A1 ITSN1 RIPOR2 FADS1 LACTBL1 ACVR2B MS4A6E CLMP UBE2E3 EHBP1L1 ZKSCAN4 RSF1 MON1A POLDIP2 ZNF263 CACNA1D KIF1B PTGES3 C6orf58 FBLN7 ACD KIAA1549 MEIOSIN LMNB1 DDX17 SLC61A1 PFKM ABHD16A FAT3 RREB1 LCOR DYNC1I1 FOXS1 ZNF341 CFL2 BMP5 ACYP2 SLCO1B1 CTBP2 BTN3A2 VPS37C ZNF641 ASAP1 TNPO1 GIGYF2 CPED1 TMPPE NELFE SALL1 TNFRSF11B DCAKD GLB1 KCNMA1 DYDC1 LYLDT1 ZNRF3 IER2 MUSTN1 LNX1 RBM14-RBM4 EPHB4 EEF2 PTBP1 TMEM218 FGFRL1 MED13 ABCG2 FBLIM1 UQCRC1 MPDU1 EWSR1 DNAJC15 FKRP DEFB134 PANX2 PIGC KLF12 CCDC97 SCFD2 OR2J2 SPATA13 LYPLAL1 GFOD2 MRC2 ACSS2 SDF4 ZBTB25 LEKR1 TRIP11 REST SOX5 DRC12 EIF2B2 DYM MACO1 SEPTIN9 F2 CCND2 NCR3 SYT14 MYBPC3 BMP2 ZNHIT2 OR8J3 SLC5A11 C10orf67 ERO1A UBE2L3 ANGPT2 GPC6 IGF2BP2 CBL DGLUCY ARF4 LRRD1 ATXN3 TNFRSF11A PLXNA2 C9 OTUD4 SBNO2 RBM14 DOCK9 FLNB STX19 TOP1 CBFA2T2 CTTNBP2NL FAM177A1 ERG SCUBE2 H2BC1 NFATC1 BICDL1 PLEKHM1 TMC4 ZNF668 PKDREJ HSF4 VTN N4BP2L2 ATE1 PPRC1 SH2D3C NFIX ETFA PXYLP1 MAP1B GNL3 PRIM1 EPM2A DPEP1 SPON2 STH HS6ST1 ZSCAN16 WNT10B TSBP1 EDEM2 ZSCAN12 MTF1 SHBG ITGA1 APOC3 SLC71A2 FLI1 HPGDS ARL13B ARL6IP6 RTN2 GDPGP1 DYNLRB1 CAVIN1 POLR3H RSPO2 TNFRSF19 ACADVL TACR3 ZHX3 SMG1 PRELID1 STOM HERC1 CDCA5 MAP1LC3A BAHCC1 PLEKHA7 KANK1 FAXDC2 SNX13 TMEM89 XRCC4 PGBD1 CPEB2 HCRTR2 PSME4 ERI1 ZXDC COL21A1 GPR137 CREB3 PKD2L1 MYO1D PSMB7 AAMP ZCCHC24 ESR1 FAM13A ABO HIC1 LUC7L GPR75-ASB3 YAP1 RNF146 ZNF646 BTN2A1 FAM167A C1QTNF4 L3MBTL2 PC KCTD19 ITGB8 TRABD2B ZNF140 ATF7 ZBTB7C ASCC2 BCL9L SIM1 ZNF584 KCNJ13 SLC38A9 NR3C1 OR4S1 XKR6 SNTA1 PTGES3L DMP1 PDLIM5 ABCF2 MAEA NAGS BRCA1 PAX8 LMOD1 KMT5A CTNND1 MED22 OR8U1 TRIM32 THEMIS STKLD1 ADCY9 FBXL22 PDIA2 SLC35G5 ROBO1 CELSR2 ERCC1 PGD NSRP1 PLTP TRIM31 EIF3E PDP2 DPP8 COX14 EHMT2 CIMIP7 SVIL GPX6 SNX11 OR2B2 PDS5B UROC1 ADCY5 IARS2 SSPN CDK2AP1 SCAP RASL10A CTIF DSCC1 CYP19A1 NACA DOCK5 KICS2 NME8 TRIM38 TXLNB TOB2 HLA-G SREBF2 LRRC1 DNAH7 CSKMT PARD3 NUTM2F TCF7L2 SLC17A3 NUFIP2 SYNE1 INPP5A RNPS1 ZDHHC5 AOC2 PITPNB GARRE1 GJC1 P4HTM LNPK H2AC6 KYAT3 RPL10A CTSB CELA3B WNT1 OTUD7B VMA12 RIC8B SRM PRPF8 GTPBP1 HSCB OOSP2 TSC2 MEIOC RNF39 USF3 BTN3A3 CDK15 EEA1 EEF1A1 STIMATE IGFBP7 CCDC62 HOXA1 DISP1 ZNRD2 DGKH AUTS2 ZNF232 DEPTOR PPIF NEK9 CDK5RAP1 MARCHF2 CDC25A BRD1 PMFBP1 ZMAT5 TIGD3 PKD1 TNFSF12 CELA3A C11orf16 PRKAR1B GPI ZIC5 FMO3 ADAMTS14 MS4A3 SLC7A6 SLC9A5 PILRA SEMA6D OR5AP2 EXOSC10 ZBTB1 ZC2HC1C KDF1 PIAS4 JMJD4 DYNC1LI2 ADGRD1 RALY FAM3C FAM117B SIPA1 GTF2I PRKAR2A TPCN2 PANK2 ZFP36L2 GLIS2 ICA1L FANCA HARBI1 CDHR4 MXD3 ISL1 PRRC2A SLX4IP TRMU GCAT CFAP97D1 DALRD3 RAF1 SPATA20 HM13 SPATA33 TRMT61B NICN1 PRAG1 GSG1 DUSP5 RPS27A TMEM101 IMPG2 BAZ1A RPS6KL1 IQCK TRIM27 CRTAP MEF2D C22orf31 SIX6 NHERF2 MTHFD1 MC5R DHRS7 MRPS28 NT5C1A ARHGAP31 SPIN1 WNT2B RBM4B RFLNA DEFB135 AP5B1 DNAH2 TRIOBP RPS6KA5 MTIF2 SRARP SCYL1 PDE2A ATP6V1A FAM227A WDR81 RDH16 GATAD1 TSPAN12 SMARCD3 ANXA13 RCL1 TAC3 SLC7A9 DDHD1 EMP2 HOXA13 CORO7-PAM16 MDK CREB5 BOLA1 EPB41L2 MOV10 ZNF718 RNLS C8orf74 PPP1R9B VASN SCUBE3 ITCH E2F1 HSD17B13 TNFSF11 PPP1R13L GPR137C NYAP1 SLC43A3 NFAT5 ZNF791 DNAL4 UBE3D NPR2 NAB2 IRS1 MAPT GPR75 PACSIN1 ADCY4 CTU2 TPX2 RANGAP1 CRB1 BCL2L1 NFE2L1 ANAPC1 PTCH1 ARRDC2 SLC2A6 ABT1 FMC1-LUC7L2 WDFY2 SLC27A5 ATP5F1B CCDC152 VWA1 VNN2 VARS1 FUBP3 CRYBA1 ARPC2 MMP9 SSR1 ZNF678 APPL1 SLC14A2 HMGCLL1 APC CLHC1 EP300 MTA2 TACC2 MYBPHL ACSF2 SMG6 SLC4A1 STK11 ATXN10 CLDN14 AKAP5 CCDC34 TRABD MKLN1 GHR ING3 KLF3 OR4B1 DLX5 RELCH PTPRJ SLC35G6 ZNF460 KIF9 TESMIN H4C2 RNF215 MARK3 OR5V1 TCTA SUN2 DPEP3 RGS9BP PRKCE RNF123 REEP5 DUSP15 FYCO1 TUBA1C SMAD3 SUPT3H DOT1L PLEKHH3 MRPL22 RABGAP1 RND2 MST1 ZBTB46 PRORP JAKMIP3 EPSTI1 RAB11FIP4 LRP6 NIN CTCF ZBTB37 STK3 NFATC4 DOP1A CA7 ZC3H6 CIAO2B POLR1H BOC LRMDA LIN7C GEMIN5 DNAJC11 GSPT1 ZNF774 DNAJC16 RASA2 ITIH1 FPGS MTERF2 FRZB EMC2 C1orf185 SPRED2 THRB BLMH AP1G1 ACKR5 H2BC15 EEF1G PHF13 TRAF7 MS4A4A PLD6 EI24 GAS2L1 SENP1 TBX3 ATG7 GDF15 CDH3 SHPRH SLC1A3 NCAPG SLC17A1 RP1L1 PPP2CA CASTOR1 OR2B3 TGFA FMNL2 LLGL2 EMILIN3 SAP25 FHOD1 FAM53B AMIGO1 FEN1 MS4A4E AASS FBXW4 ZAN PGM3 GLS SRR TMEM263 USP4 TMT1A ZNF276 CPLANE2 YDJC H2BC21 HOXD3 CDC42 CDKN2C CSDC2 TCF4 N4BP1 L3MBTL3 SPG7 AIF1 PPP6R3 BTBD16 MICALL1 PEX1 LRRC10B NBR1 DENND1A DGKZ AP4E1 CRELD2 IGHMBP2 TUBG1 CRYBG2 CKAP5 ARHGAP18 DDB2 KCNN1 SYT13 MYLK2 KDELR3 GNG7 PPARD TCF20 TRIM8 GPATCH1 PGAP6 CRIP3 HNRNPUL1 CSNK2B RIPOR1 TET1 UGGT1 SLC18B1 NLK SETBP1 HOXA6 STX10 GPS1 TNFRSF17 TDP2 BICC1 ZNF704 USP8 HSP90B1 PDE7B TRIM40 LGR4 ZFAT KLB HNRNPK GORAB ZBTB17 TMEM208 NRAP PALM2AKAP2 INTS2 NCKAP5L PLEKHG4 MINDY1 HACE1 DMC1 RAPH1 ERC1 TUT1 HOXA10 SRP19 SCMH1 RAB11FIP3 CA9 RIBC2 NCKAP1 ITPR1 OR4X1 G6PC3 NAGLU ZDHHC1 SNX32 OR8S1 ATG9B MGMT EGF SAMD4A GKAP1 FKBP5 FTCD CHRM4 RAD54L2 JAG1 DLEU7 DNAH10 KAT5 MS4A7 BCL2L14 SPACDR EML3 CYP11B1 TMEM87B H2BC17 TP53INP2 EIF2S2 SLC46A1 TNFRSF4 SHROOM1 DPH1 CD44 EN1 SEMA3A ECI1 LIMA1 SLC25A20 MEPCE KPNA3 SSBP4 KCNAB1 CPT1A JHY MYRF HSD17B1 ABCA3 ASTL OGFOD2 FANCE PDLIM7 SENP3 RAB26 NFIA DHX29 ZNF891 UBA7 ATXN7L1 RHPN2 MTOR WDSUB1 KLF6 HINT3 SMAD9 RBM4 GPX8 SLC30A10 PEX14 SPCS1 RARB NTN1 SPAG9 SPEN KRTCAP2 SBF1 EPRS1 CHRNB1 RTP3 TAOK1 TSPAN14 DIRAS3 FAM186A NAA50 GPX5 RANBP10 NKAPL HIP1R FOXP4 CBY1 MUC13 IKZF2 TRIM13 MS4A2 TMEM236 B3GNT8 GANAB SPAG5 RAD51B LRRC27 VPS13B ERGIC2 TMUB2 INPP5B HOXA9 MLPH FBXO24 H1-1 PWWP2B VWA3A NUTF2 TMEM171 TMEM135 PILRB HSD11B2 MINK1 B9D2 FAM221B FOXRED2 CDK6 APOLD1 PPARA HMGXB3 AKAP11 ANKRD44 KIAA1614 RIIAD1 FAT1 ABR PHLDB1 GPATCH3 SCAND3 ZNF397 CADM1 BLK FBN2 H3C11 TRADD ZSCAN26 BMP8A TNFAIP1 MRPL16 HIGD1C PTPN23 AGMO H3C3 SULT1E1 TIGD6 ARHGAP25 SNX20 KIAA0319 SGSM2 FMN2 ZBTB2 WWOX FOXN3 CAMSAP2 TASOR CYP51A1 KLHL18 COX4I2 PPM1N OR12D3 ERP27 TFCP2 MRC1 C3orf62 TGFB1 LBHD1 DLC1 DDX59 EMP1 CCDC85B PIP4K2B PIGN CATSPER4 ZBTB38 HOXC4 SPDYE3 SFRP4 ADCY6 GPX1 NPTXR CIB1 H1-2 MTREX SPDYA CATSPERZ COL13A1 DBF4B PCOLCE2 VPS51 HHIP RFT1 ZBED8L KLC1 TSPAN10 STAMBP RPL7A ZBTB16 HECW2 MACROD1 FOXP2 EHD4 PCNT ABI2 RILPL2 MAP3K12 ANKH FADS2 KANSL3 TLN1 GRID2IP TIMP2 ARIH2 WNT16 SLC17A2 ZNF638 NFIC ZFYVE21 FRMD8 TRIM26 BMPR1A MPP2 CCDC93 FAM110D LMX1B KIF3C PLET1 RAB3GAP2 PKD2 ODAD2 SUMO1 CLNS1A HSPA4 CCNL1 RHOJ KIF25 RBPJ RETREG3 ADAMTSL1 CDYL PPP1CB MMP2 ART4 RPS12 BCKDHB HABP2 STRBP WLS CSTPP1 CELF1 ZNF322 RSPH6A CDC20B SLC8A1 RABGAP1L CCM2 COQ8A LRP5 CCDC88B ARSB EXOG RFX2 XBP1 RGMA FBP1 PRSS55 EDC4 PLA2G10 BCL2 B4GALNT3 NOP2 CCRL2 MEOX2 SLC7A6OS PPA2 TIPARP GLCE TGFBR2 BCL2L11 BARX1 USP3 KLHL21 CREB3L1 C11orf86 TRIM46 TTLL11 SAMD14 CD300LG C2CD2L HLA-B IL12RB1 HSPA1B OR8J1 E2F4 DST TPM2 SLC7A10 EPO STXBP1 PPP1R3B KREMEN1 GSDMC BTG4 FAF1 BMPR2 PLB1 KRIT1 PTCD1 CHD6 RHBDF1 PRSS3 CMIP SMARCAD1 CEP192 WDR43 TRPS1 TRAM1 LPAR5 NSUN3 ARFGAP2 TSPAN9 ZNF169 ANXA9 CHAC2 PTPRG ASXL2 FXR2 NARS2 DDX18 RND1 CCDC157 DICER1 LSM12 NBEAL1 PITPNM2 GIGYF1 SEMA4B USP19 HSPA1L GALNT1 IRX5 ZNF655 ERC2 PGS1 ANKRD13B MICA GAK ASPSCR1 TBX4 LIN28A CTBP1 FAIM2 CYP26B1 ZNF521 CDHR3 UBXN1 CCDC117 ZNF132 DCDC1 GLIS1 EYA2 MLH3 PXMP4 CAGE1 IHO1 PRKAG1 SMIM29 CSNK1G3 DAG1 ZC3H7B SLC26A2 OR11A1 DTX4 DNM3 RHOA CYP2S1 MIPEP ITPR2 ANKFN1 ELP6 RGCC CEP89 STIMATE-MUSTN1 MUSK MACF1 CACFD1 NEBL ELF1 SERPINC1 MTMR11 ITIH4 TMEM106A POM121L2 P2RX3 LTB4R SDHAF3 DENND1B PLPP3 GBF1 SHISA4 EML6 TMEM92 STRN4 CDKN3 LRP3 VGLL4 KCTD9 VWA8 MAP2K2 C3AR1 EFCAB5 LRRC8B PLXND1 BCL11A POMC GUCY2D WWP2 ATP2B1 SURF1 MED13L ZKSCAN5 PSEN2 RSAD1 DAAM2 MCIDAS ARL14EP PHAF1 SPMAP1 NRIP3 VAT1 SLC38A2 NBL1 ARL17B N4BP2L1 SF3A3 FTO ERVW-1 MPDZ HNRNPA1 CTTNBP2 ENPP6 UBIAD1 EIF3H OR10C1 IL17RD VASP CAPZB NPRL3 EPDR1 CPNE8 CPEB4 BAG6 TMBIM1 TYW3 CORO6 SURF4 ESPL1 PYY BAG5 SFMBT1 IRS2 CASP9 MOSMO SDF2 OSR2 PLEKHM3 COA8 RSL1D1 TLE3 ZNF141 IFI35 CCNT1 SLC38A6 EYA4 MYH9 NEK6 UBE2R2 ZNF75A CCDC6 MSRB3 CDH11 CHUK ZKSCAN3 QNG1 MIMS1 AZU1 ARID1A SNAP47 RUNX2 CCDC170 RASSF8 GARNL3 ARHGAP24 FAM111B CHRM1 TDRD12 APEH B4GALT1 EIF4A1 MAP3K11 THADA MSRB2 RBM6 IRF2BP2 SPP1 PLXDC2 TCF25 NR1H3 STK10 ABCC10 HDAC5 NCAM1 LARP1 TRG OR14J1 USP31 MEI1 ATP5MF-PTCD1 AXL ARHGAP27 PLEKHN1 C11orf58 GP1BB DAB2 COL1A1 HOXD12 DNAJB7 UTP4 LTBP3 HOXC9 SOWAHA MPP7 AMBRA1 CES4A VSTM4 FANCC SLC66A1 PRKG1 MOB3C RHOC GPR141 TMEM121 GPN2 FOXK2 CRYZ SLC11A2 TTC38 MC1R RERG SEPTIN5 IBSP ITGB5 HOXC11 MEPE UBAP2 TRAPPC14 SARM1 FOLH1 DPYSL4 DNAH12 TRIB2 NUDC RAB5B ASB14 MTERF1 CNOT12 ACBD4 RAI1 TGFBR3 BLOC1S2 PLEKHA1 TNFSF13 CCDC66 XKR9 POLR2B CENPW API5 SLC22A9 NCOR2 DGKQ SH3PXD2A TANC1 SRRT CSRNP2 MROH9 DENR PRRX1 IP6K1 NUP160 STK32C LRP4 LSM2 AGAP3 SETD2 BTG1 TNXB FBXL19 LRRC55 OR5B12 CTDNEP1 MERTK MPHOSPH9 NOTUM CPN1 CERS5 SPPL2C MFHAS1 CES3 FAM120A TRPC4AP NOA1 TSC22D4 CHPF2 RAP1GAP SLFNL1 SEPTIN11 SYN3 HOXA5 IDUA CENPT ZFHX3 PLCB3 MADD TMEM216 SEC24D ECHDC1 RHCE ADRA2B SYNE2 PTPDC1 MLX PPP6R2 UQCC5 LDB3 EBPL ZBTB48 H2BC5 FBXO46 ST7L ARHGAP15 DHDDS PHLPP2 LPXN HCAR2 EIF5 ZSCAN23 FDFT1 SLC22A7 DUS1L ALS2 NEIL2 TMCC1 SLC45A4 CGAS SIK3 TMEM9B HIPK1 NGEF LYL1 SIRAL2 WNT7B PTF1A WIPF3 THBS3 TMEM167A BCO2 MRPL49 ID1 FGF1 PHF2 CD68 SCGN POP7 SPPL2A LST1 PDE8A PPP1R14B KLHL8 PRDM12 MGP ZNF283 KCND2 SAXO1 WDR86 BMPR1B DNAJC28 GPANK1 KIAA2012 NOL3 GPATCH8 SELENOP MICOS10-NBL1 SLC6A4 ANKFY1 LDLRAD4 SLC50A1 CHADL LACTB2 POLR2F TMEM175 ALOX15B BTN2A2 ARL4D SELENOO SMC1B CDCA2 SNU13 ZFP57 IRAG1 SLC25A13 FAAP24 H2AC1 ACP2 SCNN1G ADAM12 PSKH1 AGRP TRPT1 CCDC134 SDHAF2 ITGA2B HNRNPF COTL1 MAPK10 GET3 DCUN1D1 RERE TRAIP DDX23 TARDBP MTMR9 ABHD15 SBNO1 SKAP2 XRN1 CYBRD1 ZBTB12 TET2 PDE12 PKDCC SNTB2 GAL ATF1 LAMB2 PAPSS2 JOSD1 ASB3 ARID3A MBL2 UQCR10 BBOX1 HNRNPM ZSCAN31 C4orf36 HORMAD2 PCNX3 DEFB136 ROM1 ANKS1A NCOA7 SMLR1 HLA-A LDLRAD2 GDF9 UNC93B1 ENG ARSG RAPSN KAT8 LRRC45 COPZ2 VAPB SLC12A9 TLK2 FZD4 NOP58 RBMS3 RIN3 CDK5 FAM114A2 EVI5 KLF1 MAS1L DLX6 UMPS MPP3 FIP1L1 SLMAP PAFAH1B1 GNRH1 EFNA1 ZDHHC18 HIC2 FZD5 DDX6 LUC7L2 ZNF396 SURF2 MPG LPIN3 COL2A1 MRPL52 WHAMM TIAM2 VTI1A ARMC12 AZGP1 ZNF268 TEAD3 HMGA1 BDNF INSIG2 LHX9 DMWD INTS5 NEK10 KMT2D CDK9 CBX1 FLCN SPATA12 ZNF593 PPP2R3C USP50 IP6K2 OLFML3 MASP2 LMF1 TGFB2 SYT12 CYP2C9 NDST3 TYR CATSPER3 H4C3 CASKIN1 WWC2 UFSP1 H2BC13 NEK4 GRAMD1B OR10AD1 PTPRZ1 STAT5B ELL ABI1 E2F2 DHPS DHRS12 PEAK1 SF3A1 TMEM151A MRPL21 ATP5MC2 C14orf39 SACK1B PINLYP PRKD2 GFI1 DENND4A TBX2 SLC17A4 FOXL1 EBF1 DENND2B RWDD2A PPARG SATB2 UVSSA GNA12 TLN2 NSMCE4A AGBL2 EXOC3L1 ESRRA RNASEH2C NAE1 NEMP1 ACTR2 STX8 ZFPL1 GTSE1 ZNF664 BACH2 SPIDR PINX1 GGT7 ZBED4 EFR3B AFF1 DAND5 PSMC3 TAS1R1 AGAP1 OSM DOCK8 PNKD C11orf24 LAYN FRRS1L ESR2 TGFBI SLC45A1 SERTAD2 SEMA3F OVOL1 TNRC6A KANSL1 NCOA6 MBNL1 TCF7L1 PPP1R36 SKIC2 MYH7B KLHL17 KCNK7 ZFP91 ARF3 H2BC18 MANEAL ERLEC1 RHBDD3 CISD3 AAGAB ZNF446 LDB1 KLF9 INSC EEF1AKMT2 ALDH3B1 FSCN2 THOP1 TULP4 DNMT3A SGTA PPM1J SPSB1 FOXC1 CHEK2 ZNF335 KNOP1 SOBP PLPPR3 IKZF4 LRRC25 HCN4 CHD4 GIT1 SEMA3D AP1B1 SPIRE2 NR0B2 TARP ADAMTS13 AGAP2 MATCAP1 TBC1D10A PKNOX2 NECAB3 MSMO1 KLF11 CES2 FAM133B NOS1AP GPR25 OXCT1 DCAF1 IL18 GLT8D1 TSNAXIP1 DGKG ZNF436 ZNF800 HIVEP3 MST1R TOMM22 ASIC3

Column: supplementary_tables.xlsx-S18-Table_S18_Shared_gene-based_associations_between_menstrual_traits_and_eBMD_by_MAGMA
Genes (523): CYP20A1 CRHR1 NPTXR RMND1 GCDH DDN ASB16 NEGR1 UBTF GPX5 REXO4 PGBD1 SATB2 HOXD3 SEMA6D DBF4B NCKAP5L ZSCAN26 AGBL2 P4HTM PPP1CB ACBD4 FMNL2 DDX23 SCAP TRAPPC14 SACK1B OR2B3 IQCH GLT8D1 CRIP3 LST1 AIF1 MRPL22 PRPH PILRA VGLL4 BCL2L11 NICN1 DGKZ ZNF446 CAMKV DDX17 OGFOD2 ZCWPW1 RAB5B TRIM26 L3MBTL3 HSPA1A DST DNAJC11 ZSCAN31 SURF1 MST1R SYNE1 SMAD3 SLC4A1 CDHR4 RABGAP1L TP53INP2 RAD23A FGFRL1 ARL17B CKAP5 PIGU TMEM106A ZNF276 KMT2D HLA-G UBA7 F2 MTMR11 HHAT PPA2 ZNF132 MON1A PCNX3 ARL6IP6 CASKIN1 BSN UBE2L3 WWOX SIPA1 TCF25 CPNE8 SMG6 FAM117B ZBTB37 RDH16 LSM2 TRMT61A JOSD1 SFMBT1 MAP3K11 SOX6 VASN EBPL GPN2 NQO1 DENND2B NFIX BMPR2 ZBTB12 GPAT3 FAM227A TCTA PTGES3L-AARSD1 SBNO1 KMT5A KIF18B WDR43 ZSCAN23 ZSCAN12 HIP1 TBX3 PILRB RIBC2 NREP NOB1 PITPNB MEPCE NEK4 RILPL2 MYBPC3 MUSTN1 C1QTNF4 OR2B2 ARHGAP27 PTGES3 HIBADH NAA38 MADD CFAP100 SLFNL1 SKIC2 FANCA ASAP1 CBX1 ZBTB39 SPDYE3 GTF2I TET1 QRICH1 CPLX1 TRMT61B TRPC7 HSPA1B DRC12 BDNF ANKFN1 FRRS1L ICA1L SCUBE2 BAD GGT7 ZSCAN9 PHF2 DENND4A BCL11A SPACDR PLEKHA7 TACR3 KLF1 KLHL18 THRB EFR3B DEPTOR PPRC1 ANKRD13B SYT13 LARP1 TMEM135 HSCB ACP2 FSCN2 SRCAP BAHCC1 NEMP1 NOP2 GHR ITIH4 ZNF324B CRADD SLC25A20 RHOA TIGD6 SOX5 PLCD3 OTUD7B MICA ZFP57 NR1H3 RREB1 CEP89 COPZ2 IGDCC4 ASB8 TSR1 PRKAG1 TET2 LCORL SKAP1 WNT10B SURF4 JHY KCNK7 RBM5 ARHGAP1 DMC1 HEXIM1 KAT8 GPANK1 NSMCE4A RPP21 MAPT PRKAR2A CHUK LIN28B HACE1 NFE2L1 CCDC117 WNT3 GKAP1 AQP11 TTC28 CHD4 SIRAL2 WDR6 FAM114A2 TUBA1C TSC22D4 CORO6 MYO1A ZBTB46 CHRM4 TNRC6B APEH CCDC170 ZBTB2 ZNF341 UBE2R2 ATE1 CLMP BMPR1B BACH2 ATG13 CTBP2 DGKH DNAJB7 GEMIN5 NR0B2 SPRED2 PSMC3 NACA ZDHHC18 IHO1 NBEAL1 MPHOSPH9 MTRFR BCL7A TRAIP SLC25A17 TAC3 CREB3L1 PFKM BMP4 CORO7 HCAR2 DCAKD LMF1 TRIM40 XRN1 RERE CBFA2T2 USP4 BRCA1 SLC22A7 TMUB2 N4BP1 KLHL21 PTPRJ RCL1 QNG1 DAG1 NMT1 C2 RNF123 ABCF2 PRPF40A FOXO1 MST1 RNLS SREBF2 FTO EHD4 ARID3A ZNF436 ACKR5 ZKSCAN3 AFF4 RAPSN LY6G6F PDLIM5 TTC17 USP48 CIMIP7 IP6K1 IP6K2 CATSPER3 ARL4D TCF7L2 PHF13 TCF20 KIAA2012 DDB2 LIN7C KIF9 NYAP1 CADM1 KDELR3 SNX32 NSF CACNA1D USP19 ZXDC SLC26A2 GSPT1 NBEAL2 MNAT1 NUP160 ZFP36L2 HSPA1L HLA-A H2AC12 GTPBP1 KLC1 TRIM8 LRP4 LGR4 SNX11 DPYD CELF1 CTPS1 TMEM101 RBM6 TRIM13 GPX6 KDM6B KNOP1 MACROD1 SLC38A3 SIX6 KLF12 SCMH1 NFAT5 C2CD2L GNL3 NARS2 DALRD3 AMT TNKS CACNA1C HSD17B6 DCAF1 LAMB2 LMX1B NRIP3 TNXB ARF3 CORO7-PAM16 DENND1A VAT1 KANSL1 AFF3 SIX4 PNPO AAGAB TSBP1 TNFRSF17 TEX264 BLOC1S2 ARMH3 SGIP1 AMBRA1 STIMATE ARIH2 SPIRE2 ZNF638 PTPN23 MAP1LC3A CENPW GPX1 CPEB4 SMARCD3 FAIM2 PRRC2A NBR1 TRIM31 PITPNM2 CHEK2 OR12D3 SUMO1 SERPINC1 HARBI1 CADPS2 NOP58 SIM1 RSL1D1 TCF4 PXMP4 GAB2 C3orf62 LDB1 NCOA6 SRR STIMATE-MUSTN1 TMEM245 ZNF408 ITPR2 ATXN7L3 RND2 PLEKHM1 ZKSCAN4 TLE3 NECAB3 PLCB3 PRIM1 HNRNPK MEIOC THAP3 DNAL4 KPNA3 SIX1 USP35 C11orf58 RAD54L2 VEPH1 RSF1 AZGP1 CBL RND1 EHMT2 THADA NKAPL USP3 KLHDC8B SUN2 ZNF704 POMC VARS1 PCSK1 KCNIP2 FAAP24 UBAP1 IQCK ELP6 CCDC71 SMC1B SPDYA WWP2 PDS5B PTGES3L XBP1 ARL14EP CHD3 TOMM22 C14orf39 BCDIN3D MFAP3 ABHD16A LRRC37A CLNS1A SPPL2C HPGDS PPARG TIPARP STH CDC25A DCPH1 BAG6 CPN1 GPATCH3 MACROD2 N4BP2L2 ZNF521 HROB SENP1 NCR3 CCNL1 TMEM89 HMGXB3 LPAR5 UROC1 HDAC5 NELFE CSNK2B FAXDC2 TREX1 EHBP1L1 SCAND3 UBE3D HLA-B GRK5 CLDN14 SMARCAD1 ZNRF3 CBY1 IFI35 CDK2AP1 SEMA3F PEAK1 IKZF4 ZNF232 HNRNPR FAM120A SETD2 STKLD1 MC1R SV2A SLC27A5 SLC45A1 MDK CACNB3
